Paper: PMC12008403
Source: Rummagene, which extracts columns of genes from supplementary tables. Genes are given as human symbols even where the study used another organism, and not in the table's order.

Column: 41598_2025_Article_97721.nxml-Table_1-Gene
Genes (5): ALDH1A2 CYP26A1 DDX4 PCNA ZBTB16
